Paper: PMC12354962
Gene lists read by software from the paper's tables and supplementary files (Rummagene). Names were converted to human gene symbols, whatever the organism studied; row order is not kept.

Column: mmc1.pdf-0-Unnamed_0; mmc1.pdf-0-Unnamed_1
Genes (10): ADCYAP1 CLU GC GCG HADH IAPP INS IRX2 TM4SF4 TTR

Column: mmc1.pdf-2-CLU
Genes (10): ARX F10 FEV IGF2 MAFA MUC13 PCSK1 TIMP2 TMEM176A TMEM176B

Column: mmc1.pdf-4-Unnamed_0
Genes (6): CAV1 CXCL8 GAPDH PSMA7 S100A10 UBE2C

Column: mmc1.pdf-5-Wilcoxon_via_Seurat; mmc1.pdf-5-MAST_via_Seurat
Genes (24): ALDOA APOE BST2 CAV1 CXCL8 EGR1 EMP3 FOSB GAPDH H4C3 HMGA1 HOPX LDHA LY6E MARCKSL1 PCSK1N PHLDA2 S100A10 S100A2 SOX4 TSTD1 TUBA1B TUBA1C UBE2C

Column: mmc1.pdf-5-DESeq2_via_Seurat
Genes (25): ALDOA ANXA2 CAV1 CKB CXCL8 DHRS2 EIF5 GAPDH HMGA1 HSP90AA1 HSPD1 LDHA PGK1 PHLDA2 PKM PSMA7 S100A10 S100A16 S100A2 SRM TPI1 TUBA1B TUBA1C TUBB UBE2C

Column: mmc1.pdf-6-Wilcoxon
Genes (25): ALDOA BST2 CAV1 EGR1 EIF5 EMP3 FOSB GAPDH HMGA1 JPT1 LDHA LY6E MARCKSL1 MT-CO1 NME1 PCSK1N PHLDA2 PKM PSMA7 S100A10 S100A2 SRM TPI1 TSTD1 TUBA1B

Column: mmc1.pdf-6-t-test_with
Genes (25): ALDOA BST2 CAV1 EGR1 EMP3 FOSB GAPDH HMGA1 HPCAL1 LDHA LY6E MARCKSL1 MT-CO1 PCSK1N PHLDA2 PKM PSMA7 S100A10 S100A2 SRM TPI1 TSTD1 TUBA1B TUBA1C UBE2C

Column: mmc1.pdf-7-AUROC_python
Genes (12): ALDOA GAPDH HMGA1 LDHA PHLDA2 PSMA7 S100A10 S100A16 S100A2 SRM TPI1 YBX1

Column: mmc1.pdf-7-AUROC_Seurat_FindMarkers
Genes (11): ALDOA GAPDH HMGA1 LDHA LY6E MARCKSL1 PCSK1N PHLDA2 PSMA7 S100A10 S100A2

Column: mmc1.pdf-8-UBE2E3
Genes (12): AURKAIP1 CAV1 CHCHD2 EEF1D EIF5 GADD45GIP1 JPT1 NME1 PFN1 PKM PRELID1 TXN

Column: mmc1.pdf-8-SERF2
Genes (12): BST2 CAV1 EEF1D EGR1 EIF5 EMP3 FOSB JPT1 PKM SRM TSTD1 TUBA1B

Column: mmc1.pdf-9-scClassify
Genes (20): ALDOA CAV1 EIF5 EMP3 HMGA1 HPCAL1 LDHA NME1 PGK1 PHLDA2 PKM PRELID1 S100A16 S100A2 SRM TUBA1B TUBA1C TUBB UBE2C UBE2E3

Column: mmc1.pdf-9-scClassify_1
Genes (20): ALDOA EMP3 FOSB GAPDH HPCAL1 JPT1 LY6E MARCKSL1 MT-CO1 PCSK1N PHLDA2 PKM PSMA7 S100A10 SERF2 SRM TNC TPI1 TUBA1B TUBA1C

Column: mmc1.pdf-10-Unnamed_0
Genes (5): CAV1 HMGA1 LDHA S100A2 UBE2C

Column: mmc1.pdf-11-Unnamed_0
Genes (26): ALDOA CAV1 CYRIB EMP3 FOSB GAPDH HMGA1 HPCAL1 JPT1 LDHA LY6E MARCKS MT-CO1 PCSK1N PHLDA2 PKM PSMA7 S100A10 S100A2 SERF2 SRM TNC TPI1 TUBA1B TUBA1C UBE2C

Column: mmc1.pdf-11-Unnamed_1
Genes (13): ALDOA CAV1 EMP3 HMGA1 HPCAL1 LDHA PHLDA2 PKM S100A2 SRM TUBA1B TUBA1C UBE2C

Column: mmc1.pdf-11-Unnamed_2
Genes (20): ALDOA CAV1 CYRIB EMP3 FOSB GAPDH HMGA1 JPT1 LDHA LY6E MARCKS PCSK1N PHLDA2 PKM PSMA7 S100A10 S100A2 SERF2 SRM TUBA1B

Column: mmc1.pdf-11-AUROC
Genes (13): ALDOA CAV1 GAPDH HMGA1 JPT1 LDHA PHLDA2 PKM PSMA7 S100A10 S100A2 SRM TPI1

Column: mmc1.pdf-11-scanpy
Genes (21): ALDOA CAV1 CYRIB EMP3 FOSB GAPDH HMGA1 JPT1 LDHA LY6E MARCKS MT-CO1 PCSK1N PHLDA2 PKM PSMA7 S100A10 S100A2 SRM TPI1 TUBA1B

Column: mmc1.pdf-11-Seurat; mmc1.pdf-11-Unnamed_5
Genes (17): ALDOA CAV1 CYRIB EMP3 FOSB GAPDH HMGA1 LDHA LY6E MARCKS PCSK1N PHLDA2 S100A10 S100A2 TUBA1B TUBA1C UBE2C

Column: mmc1.pdf-11-Unnamed_3
Genes (23): ALDOA CAV1 CYRIB EMP3 FOSB GAPDH HMGA1 HPCAL1 LDHA LY6E MARCKS MT-CO1 PCSK1N PHLDA2 PKM PSMA7 S100A10 S100A2 SRM TPI1 TUBA1B TUBA1C UBE2C

Column: mmc1.pdf-11-Seurat_1
Genes (15): ALDOA CAV1 GAPDH HMGA1 LDHA PHLDA2 PKM PSMA7 S100A10 S100A2 SRM TPI1 TUBA1B TUBA1C UBE2C
